Paper: PMC4591371
Gene lists read by software from the paper's tables and supplementary files (Rummagene). Names were converted to human gene symbols, whatever the organism studied; row order is not kept.

Column: pgen.1005378.s024.xlsx-Table_S8_-_T2D_MAGIC_WHR-Unnamed_2; pgen.1005378.s023.xlsx-Table_S7_-_Lipids_WHR-Unnamed_2; pgen.1005378.s021.xlsx-Table_S5_-_WHR_sexdiff_loci_ext-Nearest_Gene; pgen.1005378.s030.xlsx-Table_S14_-_GenPop_WHRhits-Unnamed_2
Caption: S7, **S8**  Sex-specific associations of sexually dimorphic WHRadjBMI SNPs with Type 2 Diabetes (T2D, DIAGRAM) and glycemic traits (MAGIC).Abbreviations: Effect Allele (EA), Other Allele (OA), Odds Ratio (OR).(XLSX)  Click here for additional data file
Genes (44): ADAMTS9, CCDC92, CDH10, CECR2, CMIP, COBLL1, CRPPA, EDEM2, EYA1, EYA2, FAM13A, GANAB, GNPNAT1, GORAB, HMGXB4, HOXC13, IQGAP2, IRS1, ITPR2, KCNJ2, KLF14, LEMD3, LY86, LYPLAL1, MAP3K1, MEIS1, NFE2L3, NKX2-6, NMU, NSD1, PIGU, PLXND1, PPARG, PTPRD, RPS6KA5, RSPO3, RXRA, SFXN2, SGCZ, SIM1, SLC2A3, TNFAIP8, TTN, VEGFA

Column: pgen.1005378.s032.xlsx-Table_S16_-_EGG_CHOb_BMIhits-Unnamed_4; pgen.1005378.s033.xlsx-Table_S17_with_16-25y-Unnamed_2; pgen.1005378.s022.xlsx-Table_S6_-_BP_BMI_rev-Nearest_Gene; pgen.1005378.s031.xlsx-Table_S15_-EGG_BW2_BMIhits-Unnamed_4; pgen.1005378.s020.xlsx-Table_S4_-_BMI_agediff_loci_ext-Nearest_Gene; and 2 more
Caption: **S16**  Odds ratios of BMI loci selected for age-differences and childhood obesity from 5,530 cases and 8,318 controls in the EGG consortium.(XLSX)  Click here for additional data file
Genes (14): ADCY3, APOC1, CBLN4, COBLL1, DDC, FTO, MC4R, NEGR1, SEC16B, SLC22A3, STK33, TCF7L2, TMEM18, TNNI3K

Column: pgen.1005378.s044.xlsx-Table_S28_Main_effects_BMI-Unnamed_3
Caption: **S28 Table**  BMI main or joint (main+interaction, 4df) effect findings compared to results from the GIANT BMI group [19].(XLSX)  Click here for additional data file
Genes (65): ABHD17C, ADAM23, AKAP6, ALPK1, AUTS2, AXIN1, BRAP, BRINP3, BTBD7, CACNA1D, CCNE1, CFAP74, COL16A1, COP1, CPNE4, CRB2, CXXC5, DDC, ERBB4, FBXL17, FLT3, FOXP2, GALNT9, GGNBP2, HIVEP1, HS6ST3, HTR1A, KCNJ11, KCNJ12, KCNJ2, KLC1, LEMD2, MACROD2, MAST2, MCM6, MCTP2, MON1A, NCAM1, NCR3LG1, NFAT5, NUP210, NWD2, PANK4, PCSK1, PDE1C, PDZRN4, RAB3GAP1, REG3A, RGS17, ROBO1, SEMA6C, SGCZ, SHTN1, SKAP1, SOX5, SYT4, TNRC6B, TPCN1, TRAF3, TRAFD1, WNK1, YWHAZ, ZNF12, ZNF536, ZNF608

Column: pgen.1005378.s026.xlsx-Table_S10_-_RemarkSexdiff_WHR-Unnamed_3
Caption: effects for type 2 diabetes [32]and MAGIC (sex-specific effects of glycemic traits, personal communication) [33](S6–**S10**)  Remarkable women-specific associations in the WHRadjBMI lookup data.The table shows SNPs that meet a Bonferroni-corrected significance level (<0.05/44) for its sex-specific association with the lookup trait and no association with the lookup trait in the other sex. Only women-specific loci displayed similar patterns in the look-up data. None of the opposite effect direction loci showed opposite effects (requesting P<0.05 in both sexes) with a look-up trait.(XLSX)  Click here for additional data file
Genes (8): CMIP, COBLL1, ITPR2, KLF14, LYPLAL1, MAP3K1, PLXND1, SIM1

Column: pgen.1005378.s037.xlsx-Table_S21-DEPICT_WHR_GeneSets-Unnamed_2
Caption: **S21**  Gene sets enriched (FDR<0.1) for harboring SNPs with sex-different effect on WHRadjBMI identified by DEPICT.(XLSX)  Click here for additional data file
Genes (5): AR, ATF2, NCOA6, SMAD3, STAT2

Column: pgen.1005378.s025.xlsx-Table_S9_-_BP_WHR-Unnamed_2
Caption: **S9**  Sex-specific associations of sexually dimorphic WHRadjBMI SNPs with blood pressure (BP) measures.Abbreviations: Effect Allele (EA), Other Allele (OA), Odds Ratio (OR).(XLSX)  Click here for additional data file
Genes (43): ADAMTS9, CDH10, CECR2, CMIP, COBLL1, CRPPA, EDEM2, EYA1, EYA2, FAM13A, GANAB, GNPNAT1, GORAB, HMGXB4, HOXC13, IQGAP2, IRS1, ITPR2, KCNJ2, KLF14, LEMD3, LY86, LYPLAL1, MAP3K1, MEIS1, NFE2L3, NKX2-6, NMU, NSD1, PIGU, PLXND1, PPARG, PTPRD, RPS6KA5, RSPO3, RXRA, SFXN2, SGCZ, SIM1, SLC2A3, TNFAIP8, TTN, VEGFA

Column: pgen.1005378.s045.xlsx-ST_29_-_Main_effects_WHR-Unnamed_3
Caption: **S29 Table**  WHRadjBMI main or joint (main+interaction, 4df) effect findings compared to results from the GIANT WAIST group [18].(XLSX)  Click here for additional data file
Genes (10): ARHGAP12, CITED2, EEF1G, ETAA1, HHIP, ITGB8, LAMB1, MEIS1, NEO1, WNT2

Column: pgen.1005378.s028.xlsx-Table_S12_-_GWASCatalog_WHR-Unnamed_9
Caption: **S12**  Previously-identified associations listed in the NHGRI GWAS Catalog that lie within 500 kb and r2 > 0.1 to our lead WHRadjBMI SNPs.(XLSX)  Click here for additional data file
Genes (31): ADAMTS9, AS3MT, ASIP, BRD3, CMIP, CNNM2, COBLL1, CYP17A1, EDEM2, F12, FAM13A, GRB14, IRS1, ITPR2, KCNJ2, KLF14, LY86, LYPLAL1, MAP3K1, MEIS1, MSRB3, NFE2L3, NT5C2, PROCR, RAF1, RSPO3, SYN2, TOM1, VEGFA, WIF1, ZNF664
